Paper: PMC5012053
Gene lists read by software from the paper's tables and supplementary files (Rummagene). Names were converted to human gene symbols, whatever the organism studied; row order is not kept.

Column: 12885_2016_Article_2755.nxml--Gene_name
Caption: prediction methods are two common strategies for the prediction of lncRNA and mRNA associations [**1**]  Antisense lncRNA and up/downstream-associated lncRNA predictionNFE2L3CHORDC1PRSS12RIMKLBZNF783NEU3SLITRK5MNX1RAB3ATWF2PDK4H1FXCCNG2
Genes (13): PRSS12 RAB3A NEU3 H1-10 TWF2 MNX1 PDK4 SLITRK5 CHORDC1 RIMKLB NFE2L3 ZNF783 CCNG2
